Source: Rummagene, which extracts columns of genes from supplementary tables. Genes are given as human symbols even where the study used another organism, and not in the table's order.

Genes (122): PCBP1 SRRM2 HNRNPM SMARCB1 NCBP1 SRSF7 PRPF6 GEMIN6 DDX46 CHERP SNRPD2 BCAS2 SNRPG SMARCC2 GEMIN5 SNRPB HNRNPD SRSF3 RUVBL2 SNRPA SF3B4 SRSF5 RBM42 ARID2 HNRNPU RBM7 SF3B6 SF3B1 U2AF2 SRSF11 HNRNPR HNRNPF SNRPA1 NUDT21 SNRPD1 SF3B3 EFTUD2 DNAJC8 PRPF4 SNRPE GEMIN8 SFSWAP SF1 USP39 GEMIN4 DDX20 NCBP2 RBM17 DDX39A DDX5 SNRNP200 SF3A2 DDX23 HTATSF1 SNRNP70 CPSF7 SMARCD1 PHF5A KHSRP SCAF4 SF3A3 PRPF31 ALYREF CHD4 SNRPD3 STRAP SNRPC HNRNPA2B1 PBRM1 YBX1 PRPF8 SREK1 SMARCC1 SRSF8 SMARCA1 MTREX PRPF19 SYNCRIP SNRNP40 CPSF1 DHX15 U2AF1 PPIH RBM10 SART1 SRRT HNRNPA1 SRSF2 DHX9 HNRNPK SRSF1 HNRNPC SF3B2 LUC7L2 SRSF6 ACTL6A FUS HNRNPH1 U2SURP PCBP2 SMARCA2 CPSF6 SRSF4 RBMXL2 ARID1B SART3 HNRNPL ACTBL2 CHD8 RBM39 RUVBL1 DDX17 LSM4 HNRNPA0 ARID1A SMARCE1 PRPF3 SMN1 RBM25 SF3A1 ZCCHC8 SMARCA4
Column: gkr1056.nxml--Gene_name
Caption: in-gel digestion with trypsin using a Q-Trap 4000 mass spectrometer and are listed in **Table 1**  Proteins of the E complex and novel U2 snRNPsSm proteinsSNRPBSNRPD1SNRPD2SNRPD3SNRPESNRNPFSNRPGU1 snRNPSNRP70SNRPASNRPCU2 snRNPSNRPA1SNRNPB2SF3A1SF3A2SF3A3SF3B1SF3B2SF3B3SF3B4SF3B14PHF5AU2 relatedPRP40APAF60DDX46DHX15SR140CHERPU4/U6.U5 tri-snRNPPRPF8SNRNP200EFTUD2PRPF6DDX23PRPF3PRPF31PRPF4PPIHLSM4SART1USP39SNRNP40SMN associatedSMN1SIP1DDX20GEMIN4GEMIN5GEMIN6GEMIN8STRAPSplicing relatedNCBP1NCBP2U2AF1U2AF2SF1SRRM2SFRS1SFRS2SFRS2BSFRS3SFRS4SFRS5SFRS6SFRS7SFRS8SFRS11SFRS12SFRS15HNRNPA0HNRPA1L3HNRNPA2B1HNRNPCHNRNPDHNRNPFHNRNPH1HNRNPKHNRNPLHNRNPMSYNCRIPHNRNPRHNRNPURBM7RBM10RBM17RBM25RBM39RBM42RBMXL2ARS2LUC7L3 (CROP)LUC7L2PCBP1PCBP2SKIV2L2KHSRPFUSDDX5DDX17DHX9DDX39PRPF19SART3BCAS2ZCCHC8DNAJC8THOC4BAT1YBX1RUVBL2RUVBL1CPSF1NUDT21CPSF6CPSF7HTATSF1Chromatin remodelingARID1AARID1BARID2SMARCA1SMARCA2SMARCA4PBRM1SMARCC2SMARCC1SMARCD1SMARCE1ACTL6ASMARCB1ACTBL2CHD4CHD8

Paper: PMC3315330
